Paper: PMC13725230
Gene lists read by software from the paper's tables and supplementary files (Rummagene). Names were converted to human gene symbols, whatever the organism studied; row order is not kept.

Column: JEZ-345-1040-s003.xlsx-Feuil1-Indiv
Genes (6): C2, C3, C4A, C5, PSMD1, RPS5
